Gene lists read by software from the paper's tables and supplementary files (Rummagene). Names were converted to human gene symbols, whatever the organism studied; row order is not kept.

Genes (12): AZGP1, DSC1, SAA1, THBS1, LGALS3BP, F13A1, CRP, PON1, C1QC, FGG, HRNR, DSG1
Column: ijms-24-15781.nxml--iBAQ-Values
Caption: expression in plasma EVs from patients with delirium (SAD) compared to patients without delirium (**Table 3**)  Plasma EVs candidate proteinsPON1IgHV3C1QCTHBS1FGGAZGP1SAA1HbA1/HbA2CRPHRNRIgHV3OR16-12IgLV3-9Ig lambdaDSG1F13A1IgLC2DSC1LGALS3BPIgKV3D-11IgKV2-40

Paper: PMC10649316
